Paper: PMC10755880
Gene lists read by software from the paper's tables and supplementary files (Rummagene). Names were converted to human gene symbols, whatever the organism studied; row order is not kept.

Column: fnmol-16-1320879.nxml--PCR_primer
Caption: 3-phosphate dehydrogenase (GAPDH) using the 2–ΔΔCT method. Forward and reverse primers are listed in **Table 1**  Forward and reverse primer sequencesGAPDHPGC1-αTFAMNDUFB8CatalaseSOD1SOD2
Genes (5): GAPDH NDUFB8 SOD1 SOD2 TFAM
